Paper: PMC10970510
Source: Rummagene, which extracts columns of genes from supplementary tables. Genes are given as human symbols even where the study used another organism, and not in the table's order.

Column: genes-15-00276.nxml-Table_2-Gene
Genes (40): XPC, DICER1, KMT2D, PAX7, ERCC4, GNA11, BRAF, MDM2, FOXO1, APC, IRF4, XPA, NF1, CCND1, BRCA1, PDGFRA, RB1, BRCA2, EIF1AX, SF3B1, CDKN2A, GNAQ, KIAA1549, CDKN1A, ERCC5, PAX3, MYCN, MSH6, PTCH1, HGF, BAP1, POLH, TERT, DPH2, CLPTM1L, HERC2, ERCC2, ERCC3, TP53, RTEL1

Column: genes-15-00276.nxml-Table_3-Disease
Genes (8): DPH2, RTEL1, CDKN1A, IRF4, CCND1, MSH6, CLPTM1L, HERC2

Column: genes-15-00276.nxml-Table_4-Disease
Genes (7): SF3B1, EIF1AX, NF1, BRAF, MYCN, CDKN2A, RB1
